Paper: PMC12030305
Source: Rummagene, which extracts columns of genes from supplementary tables. Genes are given as human symbols even where the study used another organism, and not in the table's order.

Column: pharmaceuticals-18-00479.nxml-Table_3-Target
Genes (22): PIK3R1, TNF, AKT1, LYN, CASP3, PIK3CB, GRB2, RAF1, TP53, PIK3CD, MTOR, HIF1A, EGFR, ESR1, JUN, PTK2, SRC, FYN, MAPK1, MAPK3, PIK3CA, STAT3
